Paper: PMC12711885
Source: Rummagene, which extracts columns of genes from supplementary tables. Genes are given as human symbols even where the study used another organism, and not in the table's order.

Column: 41598_2025_27744_MOESM5_ESM.xlsx-Sheet1-Module_core_genes
Genes (1181): AARS1, ABCA5, ABCB1, ABCC3, ABHD6, ABITRAM, ABL1, ABLIM3, ABTB1, ACAA2, ACD, ACKR3, ACSF3, ACTA2, ACTB, ACTR3B, ACTRT3, ADAM8, ADCK2, ADCY3, ADCY7, ADGRA2, ADGRE2, ADGRG1, ADGRG2, ADM, ADM2, ADRA2C, AGFG1, AGFG2, AGRN, AHCYL1, AKIRIN2, AKR1C1, ALAS1, ALDH2, ALG5, ALKBH5, ALPK1, ALPK2, ALS2CL, AMOTL1, ANAPC13, ANKRD2, ANKRD63, ANXA11, ANXA8, ANXA8L1, AOX1, AP3S1, APBA3, APLN, APOBEC3C, APOBR, APTX, ARAP1, AREG, ARFGAP3, ARG2, ARHGAP23, ARHGAP28, ARHGAP6, ARHGDIB, ARHGEF2, ARHGEF4, ARHGEF40, ARID5B, ARK2C, ARL2, ARL4A, ARL4D, ARMC10, ARMC9, ARMCX6, ARPC3, ARPC5, ARRB1, ARSA, ASB9, ASNS, ASPHD1, ASS1, ATF4, ATG4A, ATG4D, ATP1B1, ATP1B3, ATP2A3, ATP6V0A4, ATP6V1D, ATXN10, AVPI1, AZI2, B3GAT3, B4GALT3, BAIAP2L1, BASP1, BATF3, BBIP1, BCAS3, BCDIN3D, BCL3, BCO2, BCR, BDNF, BEGAIN, BET1, BET1L, BEX2, BICDL1, BIK, BMP4, BOD1, BORCS7, BRD4, BRI3BP, BRIX1, BRMS1L, C11orf68, C11orf86, C15orf61, C1QL4, C1QTNF2, C1orf116, C1orf162, C1orf174, C22orf23, C2orf15, C5AR1, C6orf132, CABLES2, CALCOCO2, CALHM2, CALR, CAMLG, CAMTA2, CAP2, CAPSL, CARD19, CARD6, CARHSP1, CARS1, CARS2, CASP7, CASTOR1, CASZ1, CAV1, CAV2, CAVIN1, CAVIN2, CAVIN3, CBARP, CBS, CBX4, CBX8, CCDC28A, CCDC80, CCDC85B, CCDC9, CCL2, CCL26, CCPG1, CD24, CD83, CDC26, CDC34, CDC42BPB, CDC42EP4, CDH3, CDK2, CDK2AP1, CDK4, CDNF, CDV3, CEBPB, CEBPD, CEBPG, CELSR1, CENPQ, CEP57, CEP72, CERS5, CES2, CFAP263, CFAP36, CFL2, CHAC1, CHEK2, CHMP1B, CHMP2B, CHP1, CHPT1, CHRNA5, CIAO2A, CIAO2B, CILK1, CIMAP1B, CIMAP1C, CISH, CLMB, CNIH4, CNN2, CNNM1, CNNM4, CNOT8, COA7, COL15A1, COL4A2, COPA, COPB1, COQ7, CORO2A, CORO6, COX19, CPA2, CPLX1, CPM, CPNE2, CRACR2B, CREG1, CREM, CRY2, CRYAB, CSPG4, CST3, CSTF2T, CTBS, CTH, CXCL16, CXCL2, CXCL3, CYBC1, CYCS, CYP27C1, DAB2, DAG1, DALRD3, DAPK2, DBN1, DBP, DCP2, DCUN1D3, DDAH1, DDB1, DDIT3, DDIT4, DDN, DDX50, DERL1, DESI2, DGAT2, DGCR2, DGKD, DGKQ, DHPS, DLD, DLL3, DNAJA1, DNAL4, DNASE2, DNM1, DNPEP, DOCK6, DORIP1, DPAGT1, DPH3, DPP7, DRAM2, DRAP1, DSTN, DVL1, DYRK4, EAF2, ECHDC1, ECI1, EDN1, EDNRB, EEF2, EFEMP2, EFNB1, EGFL7, EGR1, EHBP1L1, EHD1, EHF, EID2, EIF1, EIF1B, EIF2S2, EIF4EBP1, ELAC1, ELF3, EML2, ENDOV, ENKD1, ENSA, EOMES, EPB41L1, EPB41L3, EPDR1, EPGN, EPHB4, EPRS1, ERCC1, ERFE, ERICH2, ERN1, ESRRA, ETFA, ETNPPL, ETS2, ETV4, ETV5, EVA1A, EVA1C, EVI5L, EXO5, EXOSC5, EXOSC8, F12, F2RL1, FA2H, FAABTP, FAAH, FAM111B, FAM117A, FAM131A, FAM131C, FAM219A, FAM86B2, FASTKD5, FBLIM1, FBXW4, FBXW5, FCHO1, FCHSD1, FEN1, FERRY3, FGD1, FGFR1, FGFRL1, FHL1, FHL3, FJX1, FKBP10, FLCN, FLYWCH1, FOS, FOXA1, FOXL2, FOXO4, FRA10AC1, FRAT2, FRK, FRMD3, FSTL1, FTH1, FTL, FUNDC1, FUS, FYN, FZD2, GADD45A, GALNT10, GARS1, GAS6, GCC1, GCLC, GCLM, GCNT3, GDF15, GDPD3, GDPD5, GFPT1, GFPT2, GIPC3, GJC2, GLI1, GLRB, GLTP, GMIP, GNGT1, GNPDA1, GOLGA2, GOLGA3, GOLGA5, GPAT3, GPER1, GPHN, GPLD1, GPNMB, GPR108, GPR153, GPR87, GPSM1, GPT2, GRAMD1A, GRB10, GRB7, GREB1L, GRIN1, GRPEL2, GSDME, GTF2E2, GTPBP1, GTPBP2, H1-2, H1-5, H2AC13, H2AC14, H2AC16, H2AC17, H2AC20, H2AC6, H2BC11, H2BC12, H2BC12L, H2BC13, H2BC21, H2BC4, H2BC5, H2BC7, H2BC8, H2BK1, H3-3A, H3C10, H3C2, H3C3, H3C4, H3C8, H4C11, H4C3, H4C5, HACL1, HAP1, HAX1, HCN2, HDAC1, HERPUD1, HEXIM1, HEY1, HHEX, HIGD1A, HK2, HKDC1, HLCS, HMG20B, HMGB3, HMX3, HNMT, HNRNPA1, HNRNPA1L3, HNRNPM, HOGA1, HOXA1, HOXA5, HOXB13, HOXB8, HOXB9, HOXC10, HOXC11, HOXD8, HOXD9, HSD17B14, HSPA13, HSPA14, HSPA8, HSPB8, HTRA2, IER2, IER3IP1, IER5, IFNGR2, IFRD1, IFT20, IFT27, IFT43, IFT57, IFT70A, IGFBP4, IGSF3, IL10RB, IL15, IL15RA, IL1R1, IL20RB, IL22RA1, IL32, IL4R, ILKAP, ING1, INHBE, INPP1, IP6K1, IQSEC2, IRF3, ISCU, ISL2, ITGB4, ITPKA, ITPKC, ITPR3, JAG1, JDP2, JOSD1, JUN, JUNB, KATNB1, KCNK3, KDM1A, KDM4A, KDM5C, KDM6B, KDM7A, KDM8, KHK, KIAA0319L, KIAA0930, KIF21B, KIF24, KIF26A, KITLG, KIZ, KLF16, KLF2, KLF4, KLHDC7A, KLHL13, KLHL29, KLHL5, KMT5A, KREMEN2, KRT10, KRT16, KRT17, KRT18, KRT19, KRT4, KRT8, L1CAM, LACTB2, LAMB3, LARP6, LARS1, LASP1, LCMT2, LEPROT, LHFPL6, LIF, LIMA1, LIN37, LIN7B, LOC105369787, LOC124904276, LOC124905450, LONP1, LRFN3, LRRC61, LRRC75B, LRRC8E, LRRFIP2, LSR, LTBP3, LTBR, LUM, LURAP1L, LYRM1, LZTS2, LZTS3, MAD2L2, MAF1, MAFB, MAFG, MAMLD1, MAN2B1, MAP1LC3B, MAP1LC3B2, MAP1S, MAP3K10, MAP3K8, MAP7, MAP7D1, MAPKAPK2, MAPRE3, MARCKSL1, MARS1, MAX, MB, MED30, METRN, METRNL, METTL23, METTL25, METTL25B, MFF, MFSD12, MGAT1, MGAT2, MGLL, MIA2, MICAL1, MICALL2, MID1IP1, MIDN, MIER2, MITD1, MITF, MKNK2, MMACHC, MMP24, MN1, MOCOS, MOGS, MORN4, MPC1, MPP1, MPP2, MPP7, MPZL2, MR1, MRGBP, MRGPRE, MRPS10, MRPS6, MS4A7, MSL3B, MT-ATP6, MT-CO1, MT-CO2, MT-CO3, MT-CYB, MT1E, MT1F, MT1X, MTG2, MTHFD1L, MTHFD2, MTIF3, MTUS2, MUSTN1, MXI1, MXRA7, MYL12B, MYL9, MYLK, MYO7A, MYZAP, NAB2, NABP1, NAGA, NAPG, NAT1, NCF2, NCOA5, NCOR2, NCS1, NDFIP2, NDST1, NDST2, NECTIN1, NEK3, NEURL1, NFE2L1, NFIL3, NFKBIE, NFYB, NGEF, NGRN, NIBAN1, NIFK, NIT1, NLK, NME3, NNMT, NOG, NOP53, NPY4R2, NQO2, NR1D1, NR1H2, NR4A1, NRARP, NRGN, NRXN3, NSMF, NUCB2, NUDT16, NUDT22, NUDT4, NUPR1, NXPH4, NXT2, ODAD2, OLFML1, OLFML2B, ONECUT3, OSBPL10, OSBPL5, OSGIN1, OSR2, OSTF1, P3H4, PACSIN3, PAF1, PALMD, PANX2, PAPSS1, PAQR5, PARD3B, PARS2, PARVA, PCBP4, PCDH1, PCDH10, PCGF1, PCK2, PCNA, PCSK7, PCTP, PDE5A, PDE9A, PDGFB, PDHB, PDLIM1, PDLIM7, PDZK1IP1, PEAR1, PEBP1, PELO, PERP, PEX6, PFKP, PGLS, PGM3, PGPEP1, PHETA1, PHGDH, PHLDB3, PIAS1, PIERCE2, PIEZO1, PIGBOS1, PIGH, PIM3, PIP4P2, PITPNM1, PKD2, PKN1, PKP2, PLAC1, PLBD2, PLCB4, PLEKHF1, PLEKHN1, PLGRKT, PLK3, PLOD3, PLPP1, PLPP2, PLPP5, PLS3, PLTP, PLXNA1, PMM2, POC1B, PODXL2, POFUT2, POLG, POLRMT, PORCN, PPARG, PPCS, PPIE, PPIL1, PPIL6, PPM1D, PPM1F, PPM1H, PPM1J, PPM1M, PPME1, PPP1R21, PPP1R26, PPP1R35, PPP1R9B, PPP2R3C, PREX1, PRKCD, PRKD2, PRMT6, PRMT7, PRPS1, PRRX2, PRSS16, PRSS27, PSAP, PSAT1, PSG4, PSG5, PSMG2, PSPC1, PSPH, PTGES, PTGFRN, PTGR1, PTGS1, PTK6, PTMA, PTMS, PTP4A2, PTPN23, PTPRF, PTPRQ, PTPRS, PUS1, PWWP2B, PXK, PYCR2, PYGB, PZP, QNG1, QSOX2, R3HDM2, RAB11FIP5, RAB12, RAB17, RAB20, RAB3D, RAB3IL1, RAD23A, RAET1G, RAI1, RAMP1, RANBP3L, RAP1A, RAP1GAP, RAPGEF2, RARRES2, RASD2, RASSF2, RBCK1, RBM38, RBMS2, RBMX, RBPMS2, RELB, RELL2, REXO2, RFNG, RFX2, RGS20, RGS3, RHBDF2, RHEBL1, RHOQ, RILPL2, RMDN2, RNASEK, RNASET2, RNF123, RNF144B, RNF150, RNF19B, RNF34, RNF41, RPL22L1, RPL36AL, RPL39L, RPS6KA4, RRM2, RRP36, RTKN2, RUNX2, RUNX3, RUSF1, RWDD2A, S100A10, S100A14, S100A16, S100A4, S100P, S1PR2, SACK1A, SACK1B, SAMD11, SAP30, SARS1, SBF1, SCARB1, SCARF2, SCCPDH, SCNN1A, SEC11C, SEC24D, SECTM1, SEL1L3, SELENON, SELENOT, SERPINB1, SERTAD1, SFPQ, SFXN3, SGK1, SGPL1, SGTB, SH2B2, SH3BP1, SH3BP2, SH3KBP1, SH3PXD2B, SHARPIN, SHKBP1, SHMT2, SIAH1, SIAH2, SIK1, SKA2, SKIDA1, SLAMF9, SLC12A8, SLC16A5, SLC1A4, SLC1A5, SLC20A1, SLC25A42, SLC26A11, SLC31A1, SLC35C1, SLC35D2, SLC35F6, SLC35H1, SLC38A6, SLC43A1, SLC48A1, SLC66A2, SLC68A1, SLC6A12, SLC6A13, SLC6A6, SLC6A9, SLC7A11, SLC7A2, SLC9A1, SLFN12, SMIM1, SMIM10, SMKR1, SMOX, SMPD2, SNAPC2, SNX10, SNX25, SNX33, SOCS3, SOWAHD, SPA17, SPATA12, SPATA2, SPATA2L, SPATA33, SPATS2L, SPINT2, SPIRE2, SPOCK1, SPR, SPRYD4, SPRYD7, SPSB1, SPSB2, SRRT, SRSF2, SRSF3, SRSF8, SRXN1, ST13, ST6GALNAC4, STAMBPL1, STARD3, STC2, STEAP4, STIM1, STK38, STK40, STOM, STPG1, STRN4, STX10, STX5, STX8, STXBP2, STXBP6, STYXL1, SUOX, SYDE1, SYNPO, SYT12, SYTL2, SYVN1, TACSTD2, TALDO1, TARS1, TBC1D16, TBC1D20, TBC1D31, TBC1D5, TBC1D9, TBKBP1, TBL2, TCEA1, TCEAL1, TCEAL3, TCEAL4, TCEAL8, TEF, TEKTIP1, TENT5B, TES, TESC, TFAP2C, TFAP4, THAP3, THBS1, THEM4, TICRR, TIMCC, TIMM44, TIMP3, TIMP4, TINAGL1, TIPE3, TJP2, TLE3, TLE6, TLNRD1, TM9SF4, TMC5, TMC6, TMEM116, TMEM120B, TMEM139, TMEM14A, TMEM182, TMEM184B, TMEM216, TMEM234, TMEM243, TMEM250, TMEM254, TMEM259, TMEM267, TMEM268, TMEM35B, TMEM39B, TMEM43, TMEM45A, TMEM59L, TMEM63B, TMEM79, TMEM81, TMT1B, TMTC1, TNFRSF10B, TNFRSF10D, TNFRSF1A, TNFRSF25, TNFSF12, TNK2, TNNC1, TNNI3, TNNT1, TNNT2, TNRC18, TNS3, TNS4, TOM1, TOMM34, TOMM40L, TOP1MT, TOR3A, TOX2, TP53I13, TRADD, TRAF3IP2, TRAFD1, TRAM1, TRAPPC12, TRIB3, TRIM16, TRIM29, TRIM35, TRPM4, TRPT1, TSACC, TSC22D4, TSEN15, TSKU, TSN, TSPAN2, TSPAN6, TSR2, TSSK6, TTC7A, TTPA, TUBA8, TUBB3, TUBE1, TXNDC12, TYRO3, UAP1L1, UBAP2, UBC, UBE2B, UCN, UGT1A7, ULBP1, UNC5B, UNC93B1, UPK3B, USP2, USP36, USP43, VASP, VEPH1, VPREB3, VPS4A, VSIG10L2, VWA5A, WARS1, WDFY2, WDR31, WDSUB1, WHRN, WNT7B, XAGE2, XBP1, XPOT, XYLT2, YARS1, YTHDF3, YWHAH, ZBED11, ZBTB7A, ZBTB7B, ZBTB7C, ZC3H12A, ZC3H4, ZC3H7B, ZCWPW1, ZDHHC14, ZDHHC3, ZFAND1, ZFAND2B, ZFAND3, ZFP90, ZFPL1, ZMPSTE24, ZNF213, ZNF22, ZNF222, ZNF277, ZNF296, ZNF319, ZNF354A, ZNF395, ZNF408, ZNF488, ZNF513, ZNF524, ZNF528, ZNF552, ZNF581, ZNF687, ZNF695, ZNF74, ZNF768, ZNF777, ZNF804A, ZNF93, ZP3, ZSCAN31, ZWINT

Column: 41598_2025_27744_MOESM5_ESM.xlsx-Sheet1-Unnamed_3
Genes (128): ADAR, AP5B1, APOL1, APOL2, APOL6, B2M, BAHCC1, BATF2, BLZF1, BST2, C1S, CAB39L, CCDC194, CD47, CMTM3, CNP, CXCL10, CXCL11, DDO, DDX60, DDX60L, DHX58, DTX3L, EIF2AK2, ELFN2, ERAP1, ERAP2, FLT3LG, GBP1, GBP3, GIMAP2, GLIPR2, HELZ2, HERC5, HERC6, HES4, HLA-C, HPCAL1, IFI16, IFI27, IFI35, IFI44, IFI44L, IFI6, IFIH1, IFIT1, IFIT2, IFIT3, IFIT5, IFITM1, IFITM3, IGFBP3, IL23A, IRF1, IRF2, IRF9, ISG15, ISG20, KRCC1, LAP3, LGALS9, MCU, MLKL, MOV10, MPZL3, MX2, MYD88, N4BP1, NLRC5, NMI, NMNAT2, NT5C3A, OAS1, OAS2, OAS3, OASL, OGFR, PARP10, PARP12, PARP14, PARP9, PDZD2, PLEKHA4, PLSCR1, PML, PNPT1, PPM1K, RBM43, REC8, RIGI, RPS6KL1, RSAD2, RUBCN, SAMD9, SAMD9L, SAMHD1, SERPING1, SHFL, SHISA5, SIX1, SLC15A3, SLC25A28, SLCO3A1, SLFN5, SOCS1, SP100, SP110, SP6, STAT1, STAT2, TDRD7, TMEM140, TMEM62, TNFSF10, TRANK1, TRIM14, TRIM21, TRIM22, TRIM25, TRIM38, TRIM5, TYMP, UBA7, UBE2L6, USP18, XAF1, ZC3HAV1, ZNFX1
